Source: Rummagene, which extracts columns of genes from supplementary tables. Genes are given as human symbols even where the study used another organism, and not in the table's order.

Genes (9): ICAM1, TIMP1, CXCL8, SPP1, MMP9, HIF1A, CD44, IL1B, CXCR4
Column: fgene-13-914384.nxml--Gene_symbol
Caption: The hub gene symbols, abbreviations and functions are shown in **Table 3**  Nine hub genes and their functionsCXCL8ICAM1CXCR4CD44IL1BMMP9SPP1TIMP1HIF1A

Paper: PMC9201719
